Paper: PMC6152078
Source: Rummagene, which extracts columns of genes from supplementary tables. Genes are given as human symbols even where the study used another organism, and not in the table's order.

Column: molecules-22-01281.nxml--Target
Caption: and their corresponding status, therapeutic indications, targets, mAbs, linkers, and payloads are summarized in **Table 2**  Summary of the preclinical and clinically tested ADCs employing the maytansinoid, dolastatin, cryptophycin hemiasterlin, tubulysin and taxol as payloadsHER2CD56CD37EGFRCD27LEFGRvIIIPSMACanAgFolate receptor 1MesothelinCD19CD138LAMP-1CA6Integrin αvCryptoCD33CD30GPNMBCD22CD79bNaPi2bMSLNNectin-4LIV1tissue factorSLITRK6LY6EEDNRBGCCAGS-5CA9MUC16STEAP1ENPP3EGFRvIIIHer2BCMACD705T4EphA2pl-CSCEA
Genes (26): CA6, CA9, CD19, CD22, CD33, CD37, CD70, EDNRB, EGFR, ENPP3, ERBB2, FOLH1, GPNMB, GUCY2C, LAMP1, LY6E, MSLN, MUC16, NCAM1, SDC1, SLC34A2, SLC39A6, SLITRK6, STEAP1, TNFRSF17, TNFRSF8
